Paper: PMC11762539 (part 5 of 7)
Gene lists read by software from the paper's tables and supplementary files (Rummagene). Names were converted to human gene symbols, whatever the organism studied; row order is not kept.

Column: 12920_2025_2087_MOESM5_ESM.xlsx-AZFa_Del_Sertoli_cell_DEGs-Unnamed_0
Genes (2066): AAMDC, AAMP, ABCD3, ABHD1, ABHD4, ABI1, ABRACL, ACADM, ACAP1, ACAT2, ACE, ACO2, ACOT13, ACOT2, ACOT8, ACP1, ACRBP, ACRV1, ACSBG2, ACSF2, ACSL1, ACSM3, ACTB, ACTG1, ACTL7A, ACTL7B, ACTL9, ACTR10, ACTR1A, ACTR1B, ACTRT2, ACTRT3, ACYP2, ADAD1, ADH5, ADI1, ADIG, ADIPOR1, ADPRS, ADSS1, AFF4, AFG1L, AGA, AGAP3, AGBL5, AGFG1, AGPAT3, AGTRAP, AHI1, AHSA1, AIDA, AIFM1, AIMP1, AKAP1, AKAP12, AKAP13, AKAP14, AKAP19, AKAP3, AKAP4, AKAP7, AKIRIN1, AKR1A1, AKT1, ALDH1A1, ALDH7A1, ALDH9A1, ALDOA, ALKBH7, AMH, ANAPC13, ANAPC16, ANKRD12, ANKRD7, ANKRD9, ANXA11, ANXA2, AP1S1, AP1S2, AP2M1, AP2S1, AP3S1, APH1A, APH1B, API5, APIP, APMAP, APOA1, APOBEC3C, APOC1, APOE, APP, AQP5, ARF1, ARF4, ARF5, ARFRP1, ARGLU1, ARHGAP28, ARHGAP35, ARHGDIA, ARID2, ARID4B, ARL16, ARL3, ARL4A, ARL6IP1, ARL6IP5, ARL6IP6, ARLN, ARMC10, ARMC12, ARMCX3, ARPC2, ARPC3, ARPC4, ARPC5, ARRDC3, ASAH1, ASB17, ASH2L, ASMTL, ASRGL1, ATAD1, ATF7IP2, ATG101, ATMIN, ATOX1, ATP1A1, ATP1B1, ATP1B3, ATP5F1A, ATP5F1B, ATP5F1C, ATP5F1D, ATP5F1E, ATP5IF1, ATP5MC1, ATP5MC2, ATP5MC3, ATP5ME, ATP5MF, ATP5MG, ATP5MJ, ATP5MK, ATP5PB, ATP5PD, ATP5PF, ATP5PO, ATP6AP1, ATP6AP2, ATP6V0B, ATP6V0E1, ATP6V0E2, ATP6V1A, ATP6V1E1, ATP6V1G1, ATP6V1H, ATRAID, ATXN10, AURKAIP1, AZIN1, B2M, B3GAT3, B4GALT1, BACC1, BACE1, BAD, BAG1, BAG5, BANF1, BANF2, BAX, BBLN, BCAP31, BCAS2, BCL2L14, BCL7B, BEX1, BEX2, BEX3, BEX4, BEX5, BIRC2, BLOC1S1, BLOC1S2, BLVRA, BOD1L1, BOD1L2, BOLA3, BPIFA3, BRDT, BRI3, BSDC1, BSG, BTF3, BTF3L4, BTG2, BTG3, BUD31, BZW1, C10orf120, C10orf53, C10orf62, C11orf58, C11orf65, C11orf71, C14orf119, C16orf82, C18orf32, C19orf53, C1D, C1QBP, C1QTNF3, C1S, C1orf122, C1orf185, C1orf56, C20orf141, C20orf144, C20orf173, C3orf22, C4orf36, C5orf52, C7, C8orf33, C8orf88, CABS1, CABYR, CALCOCO2, CALHM2, CALM2, CALM3, CALR, CAMK1, CAMLG, CAMTA1, CAPN2, CAPN5, CAPRIN1, CAPZA2, CAPZA3, CARD19, CARHSP1, CASTOR1, CATSPERZ, CBR1, CBY2, CCDC106, CCDC110, CCDC124, CCDC126, CCDC136, CCDC167, CCDC169, CCDC179, CCDC185, CCDC188, CCDC34, CCDC54, CCDC57, CCDC7, CCDC70, CCDC80, CCDC82, CCDC88A, CCDC91, CCIN, CCK, CCL3, CCL3L3, CCL4, CCM2, CCN1, CCNI, CCNY, CCSER2, CCT2, CCT6B, CCT8, CD151, CD164, CD59, CD63, CD74, CD9, CD99, CDC123, CDC34, CDC37, CDC42, CDC42EP1, CDC42EP4, CDC42SE2, CDHR2, CDK16, CDKN1A, CDKN3, CDO1, CDV3, CENPU, CENPV, CEP112, CEP170, CEP295NL, CEP350, CEP41, CEP85L, CERS2, CETN1, CETN2, CFAP184, CFAP210, CFAP276, CFAP36, CFAP53, CFAP90, CFAP91, CFAP97D1, CFD, CFL1, CFL2, CHCHD10, CHCHD2, CHCT1, CHKA, CHLSN, CHMP2A, CHMP4A, CHMP4B, CHMP5, CHMP6, CHODL, CHPF, CHPT1, CHURC1, CIAO2A, CIAO2B, CIBAR1, CIMIP1, CIMIP2A, CIMIP4, CIMIP6, CIRBP, CISD2, CISD3, CITED1, CITED2, CITED4, CKB, CKS1B, CLDN11, CLEC12B, CLGN, CLIC1, CLIC4, CLN5, CLNS1A, CLPB, CLPTM1, CLTA, CLTB, CLU, CLXN, CMAS, CMTM2, CMTM3, CMTM6, CMTM7, CNBP, CNDP2, CNEP1R1, CNIH1, CNN1, CNN3, CNOT9, CNP, CNPY2, COA1, COA3, COA8, COIL, COL1A2, COMMD6, COMT, COPE, COPRS, COPS6, COPS8, COPS9, COPZ1, COQ2, COTL1, COX14, COX16, COX17, COX20, COX4I1, COX5B, COX6A1, COX6B1, COX6C, COX7A2L, COX7B, COX7B2, COX7C, COX8A, COX8C, COXFA4, COXFA4L3, CPNE3, CPPED1, CPQ, CREB1, CREM, CRISP2, CRYAB, CSDC2, CSNK1G2, CSNK2A2, CSRP1, CST3, CSTB, CSTF3, CT83, CTAG2, CTNNA1, CTNNA2, CTNNB1, CTSA, CTSC, CTSD, CTSV, CTTN, CUEDC2, CUL3, CUL9, CUTA, CXADR, CXCL16, CXCL8, CXXC5, CXorf65, CYB5A, CYB5B, CYB5R1, CYB5R3, CYC1, CYCS, CYLC2, CYP11A1, CYSTM1, DAD1, DAP, DAP3, DAPL1, DAXX, DBF4, DBI, DCAF1, DCAF5, DCN, DCTD, DCTN2, DCTN3, DCTN6, DCTPP1, DCUN1D1, DCXR, DDAH1, DDB1, DDI1, DDIT3, DDIT4, DDOST, DDX18, DDX20, DDX25, DDX3Y, DDX4, DECR1, DECR2, DEFB119, DEFB123, DEMA1, DENR, DEPP1, DESI1, DESI2, DGCR6, DGCR6L, DGUOK, DHCR24, DHCR7, DHH, DHRS4L2, DHX15, DIABLO, DIS3, DKK3, DKKL1, DLD, DLK1, DMAC1, DMRT1, DNAJA4, DNAJB2, DNAJB8, DNAJB9, DNAJC18, DNAJC19, DNAJC2, DNAJC21, DNAJC4, DNAJC5B, DNAL1, DNALI1, DNPEP, DORIP1, DPCD, DPEP1, DPH5, DPM1, DPM2, DPM3, DPY30, DPYSL2, DRAM2, DRAP1, DSTN, DUSP1, DVL2, DXO, DYDC1, DYNC1I2, DYNC2I1, DYNLL2, DYNLRB1, DYNLRB2, DYNLT1, DZIP1, EAPP, EBP, EBPL, ECH1, ECHDC3, ECHS1, ECRG4, EDF1, EEF1A1, EEF1D, EEF1G, EEF2, EEF2KMT, EFCAB11, EFHD2, EGR1, EGR2, EHBP1, EHD1, EID1, EIF2A, EIF2AK1, EIF2S2, EIF2S3, EIF3E, EIF3I, EIF3K, EIF3L, EIF3M, EIF4A1, EIF4A2, EIF4E, EIF4EBP1, EIF4G2, EIF4H, EIF5A, EIF5A2, EIF6, ELOC, ELOVL5, EMC10, EMC4, EMC7, EMD, EMP3, ENO1, ENPP5, ENSA, ENY2, EPCAM, EPHX1, EPN1, EPPIN, EQTN, ERG28, ERGIC3, ERH, ERICH2, ERICH3, ERLN, ERP29, ERP44, ESD, ESPN, ESS2, ETFA, EZR, F8A1, FAAP20, FABP3, FABP6, FADS2, FAH, FAIM, FAM120B, FAM187B, FAM209A, FAM209B, FAM220A, FAM229A, FAM229B, FAM236A, FAM32A, FAM76B, FAM81B, FAM8A1, FANCD2OS, FANK1, FATE1, FAU, FBXL5, FBXO21, FBXO24, FBXO25, FBXW5, FDFT1, FDPS, FDX2, FDXR, FEM1B, FGFBP2, FHL1, FHL5, FKBP1A, FKBP2, FKBP3, FLYWCH2, FN3KRP, FNBP1, FNDC11, FNDC8, FNTA, FNTB, FOS, FRAT1, FRG1, FRMD6, FSCN1, FSCN3, FTH1, FTMT, FUCA2, FUZ, FXN, FXR1, FXYD6, FYTTD1, G0S2, G2E3, G6PC3, G6PD, GABARAP, GABARAPL2, GADD45B, GADD45G, GADD45GIP1, GALNT18, GALNTL5, GAMT, GAPDH, GAPDHS, GARIN1A, GARIN1B, GARIN3, GARIN4, GARIN5A, GAS6, GATM, GCHFR, GDI1, GDI2, GET1, GET3, GFM1, GGCT, GID4, GK2, GKAP1, GLIPR1L2, GLO1, GLRX2, GLRX5, GLUD1, GLUD2, GLUL, GMPR, GNAI1, GNAI3, GNB2, GNG10, GNPTG, GOLGA4, GOLGA5, GOLGA7, GOLM1, GOLPH3, GOT2, GPAA1, GPC1, GPI, GPX1, GPX3, GPX4, GRHPR, GRK4, GRN, GRSF1, GSG1, GSKIP, GSN, GSR, GSTA1, GSTA2, GSTA3, GSTA4, GSTM3, GSTM4, GSTP1, GTF2A2, GTF2E2, GTF2H5, GTSF1, GTSF1L, GUK1, H1-0, H1-2, H1-7, H2AC1, H2AC6, H2AJ, H2AP, H4C3, HABP4, HACD1, HACL2, HADHA, HADHB, HBB, HCFC1R1, HDAC1, HDAC11, HDHD2, HEBP1, HEMGN, HERPUD2, HES1, HEXA, HEXB, HEXIM1, HIBADH, HIGD1A, HIGD2A, HIKESHI, HINT1, HINT2, HIP1, HIPK1, HK1, HLA-A, HLA-B, HLA-C, HLA-DRA, HLA-DRB1, HM13, HMG20B, HMGB1, HMGB4, HMGCS1, HMGCS2, HMGN1, HMGN2, HMGN3, HMGN5, HMOX2, HNRNPA0, HNRNPA1, HNRNPA3, HNRNPC, HNRNPDL, HNRNPH1, HNRNPH2, HNRNPK, HOOK1, HOPX, HPCAL1, HPF1, HPRT1, HPS1, HPS3, HSBP1, HSD17B11, HSD17B12, HSD17B3, HSP90AA1, HSPA1B, HSPA4L, HSPA8, HSPA9, HSPB1, HSPB8, HSPD1, HSPE1, HTATSF1, HYAL2, ICA1, IDH1, IDI1, IER2, IER3IP1, IFI27, IFI27L1, IFI27L2, IFI6, IFITM2, IFITM3, IFNGR2, IFT172, IFT22, IFT25, IFT57, IGFBP7, IGSF1, IGSF8, IKBKG, IL1A, IL32, ILK, IMPDH2, ING4, INHA, INPP1, INSIG1, INTS6, IP6K2, IPO5, IQCE, IQCF1, IQCF2, IQCF3, IQCF5, IQCF6, IQGAP2, IRF2, IRF2BPL, IRGC, ISG15, ISG20L2, ISOC1, ISOC2, ISYNA1, ITFG1, ITM2B, ITM2C, ITPA, IZUMO2, IZUMO4, JAKMIP1, JAM2, JOSD2, JPT1, JTB, JUN, JUNB, KCTD13, KDELR1, KDM5B, KGD4, KHDRBS3, KIF2B, KIF2C, KIF5C, KIF9, KLHDC9, KMT2C, KNOP1, KNSTRN, KPNA2, KRABD1, KRTCAP2, KXD1, KYAT3, LAMP2, LAMTOR1, LAMTOR2, LAMTOR4, LAMTOR5, LAPTM4A, LAPTM4B, LARP1B, LCA5L, LDHA, LDHB, LDHC, LELP1, LEMD1, LEPROT, LGALS1, LGALS3, LGALS3BP, LIAT1, LKAAEAR1, LLPH, LMAN2, LMCD1, LMNA, LPIN1, LPP, LRATD1, LRPAP1, LRRC27, LRRC47, LRRC71, LRRD1, LRRFIP2, LRTOMT, LRWD1, LSM1, LSM14B, LSM2, LSM3, LSM5, LSM7, LSM8, LUC7L2, LURAP1, LY6E, LYAR, LYL1, LYLDT1, LYPD4, LYPLA1, LYRM1, LYZL1, LYZL2, LZIC, MACF1, MAD1L1, MAEL, MAGEB1, MAGEB4, MAGED1, MAGED2, MAGOH, MAGOHB, MANBAL, MANF, MAP2K2, MAP3K13, MAP7, MAPK1IP1L, MAPRE1, MAPRE3, MARCKSL1, MBNL3, MBOAT7, MCTS1, MDH1, MDH2, ME2, MED10, MESD, METAP1, METTL5, METTL9, MEX3C, MEX3D, MFAP3L, MFF, MFGE8, MGAT2, MGP, MGST2, MGST3, MICA, MICOS10, MID1IP1, MIEN1, MIF, MISFA, MKRN2, MLF1, MLF2, MMADHC, MMP15, MMP23B, MNDA, MNS1, MOAP1, MOCS2, MORF4L1, MORF4L2, MORN2, MORN3, MORN4, MORN5, MPC2, MPG, MPHOSPH6, MRAP, MRFAP1, MRGBP, MRO, MRPL12, MRPL13, MRPL16, MRPL20, MRPL22, MRPL23, MRPL24, MRPL27, MRPL32, MRPL33, MRPL37, MRPL38, MRPL4, MRPL44, MRPL49, MRPL50, MRPL52, MRPL53, MRPL57, MRPS10, MRPS12, MRPS14, MRPS15, MRPS18A, MRPS18C, MRPS26, MRPS28, MRPS33, MRPS34, MRPS35, MRPS6, MS4A5, MS4A6E, MSI2, MSMO1, MSTO1, MSX2, MT-ATP6, MT-ATP8, MT-CO1, MT-CO2, MT-CO3, MT-CYB, MT-ND1, MT-ND2, MT-ND3, MT-ND4, MT-ND4L, MT-ND5, MT-ND6, MT1E, MT1X, MT2A, MTCH1, MTHFS, MTLN, MTX1, MVK, MVP, MXRA7, MYDGF, MYG1, MYH9, MYL12A, MYL12B, MYL5, MYL6, MYL6B, MYL9, MYLK, MYO9A, MZT2B, NAA10, NAALAD2, NACA2, NANS, NAP1L1, NAP1L3, NAPA, NARS1, NAXE, NBDY, NBPF14, NCBP2AS2, NCOA7, NDFIP1, NDRG3, NDRG4, NDUFA1, NDUFA11, NDUFA13, NDUFA2, NDUFA5, NDUFA6, NDUFA7, NDUFAB1, NDUFAF3, NDUFAF8, NDUFB1, NDUFB11, NDUFB2, NDUFB3, NDUFB5, NDUFB6, NDUFB7, NDUFB8, NDUFB9, NDUFS2, NDUFS3, NDUFS4, NDUFS5, NDUFS8, NDUFV1, NDUFV2, NECAP2, NECTIN2, NEDD8, NEU1, NF1, NFE2L2, NFKBIA, NFKBIB, NGLY1, NGRN, NHP2, NICOL1, NINJ1, NIPSNAP2, NIPSNAP3A, NIT2, NKIRAS2, NKX2-8, NLK, NME1, NME4, NME5, NMT2, NOL10, NONO, NOP10, NOP16, NPC2, NPM1, NPTN, NPTX2, NR4A1, NRDC, NRIP3, NSG1, NTPCR, NUBP2, NUCB1, NUDC, NUDT10, NUDT11, NUDT16L1, NUDT2, NUDT5, NUP214, NUP58, NUPR1, NUPR2, NUTF2, NXF3, NXT2, OAT, OAZ1, OAZ2, OAZ3, OBSL1, OCIAD1, OCIAD2, ODF1, ODF2, ORMDL1, OSBPL10, OSER1, OSR2, OST4, OSTC, OSTF1, OTUB1, OTUB2, P4HB, PABIR2, PABPC1, PACRG, PAFAH1B1, PAPSS1, PAQR3, PAQR7, PARD6A, PARK7, PCBD1, PCBP2, PCM1, PCNP, PCP2, PCYT2, PDCD10, PDCL2, PDCL3, PDE1A, PDHA1, PDHA2, PDHB, PDHX, PDIA3, PDIA5, PDIA6, PDLIM4, PDRG1, PDXK, PEA15, PEBP1, PEBP4, PEF1, PEG3, PEMT, PERP, PES1, PET100, PEX2, PEX39, PFDN1, PFDN4, PFDN6, PFKL, PFKP, PFN1, PFN2, PFN3, PFN4, PGAM1, PGAM2, PGBDF, PGD, PGK1, PGK2, PGP, PGRMC1, PHB1, PHF24, PHF7, PHGDH, PHKG2, PHLDA1, PHOSPHO1, PHYHIP, PIAS2, PIERCE1, PIGP, PIGT, PIH1D2, PIN1, PINK1, PKM, PLAAT1, PLAAT3, PLAAT5, PLAT, PLCD1, PLCD3, PLCZ1, PLD3, PLEKHA5, PLEKHB1, PLEKHJ1, PLEKHO1, PLGRKT, PLIN2, PLIN3, PLP1, PLP2, PLSCR4, PMF1, PMPCB, PMS1, PNKD, PNRC1, PNRC2, POLD4, POLDIP2, POLE3, POLE4, POLR2E, POLR2F, POLR2G, POLR2J, POLR2K, POLR2L, POLR3C, PON1, PON2, POP5, POP7, PPA1, PPCS, PPDPF, PPIA, PPIB, PPIE, PPIF, PPIL3, PPM1G, PPP1CA, PPP1R14A, PPP1R15A, PPP1R16A, PPP1R36, PPP1R7, PPP1R8, PPP2CA, PPP2R1A, PPP2R3C, PPP3CA, PPP3R2, PPP4C, PRAF2, PRAME, PRCC, PRDX1, PRDX2, PRDX3, PRDX4, PRDX5, PRDX6, PRELID1, PREP, PRH1, PRKAR1A, PRKAR2A, PRKCSH, PRM1, PRM2, PRM3, PRMT1, PRMT2, PRND, PRNP, PROCA1, PRPF31, PRPH, PRPS2, PRR13, PRRC2C, PRRX1, PRSS23, PRSS37, PRSS54, PRSS58, PRXL2A, PSAP, PSAT1, PSD3, PSMA1, PSMA2, PSMA3, PSMA5, PSMA7, PSMB1, PSMB2, PSMB3, PSMB5, PSMC5, PSMC6, PSMD13, PSMD9, PSME1, PSME2, PSMF1, PSMG1, PSMG3, PSORS1C1, PTGDS, PTGES, PTMA, PTN, PTP4A1, PTS, PTTG1, PUF60, PYCR2, PYM1, PYURF, QSOX1, RAB11A, RAB11B, RAB11FIP4, RAB18, RAB1A, RAB21, RAB32, RAB4B, RAB5C, RAB7A, RABAC1, RABGGTB, RABIF, RAC1, RAC3, RACK1, RAD23A, RALB, RALY, RAMAC, RAN, RANBP1, RANBP9, RANGAP1, RANGRF, RAP1A, RAP1B, RARRES2, RASSF8, RBBP4, RBBP7, RBCK1, RBIS, RBL2, RBM3, RBM42, RBM8A, RBP1, RBX1, RCN1, RDX, REEP1, REEP6, REG3G, RETREG1, RETREG2, REX1BD, RGS2, RGS22, RGS5, RHEB, RHOA, RHOB, RHOC, RHOG, RIBC1, RIOK3, RNASE1, RND2, RNF114, RNF13, RNF138, RNF139, RNF141, RNF151, RNF168, RNF181, RNF187, RNF19A, RNF32, RNF38, RNPEP, RNPS1, ROCK1, ROMO1, ROPN1, ROPN1B, ROPN1L, RPA3, RPGRIP1, RPL10, RPL10A, RPL10L, RPL11, RPL12, RPL13A, RPL14, RPL15, RPL17, RPL18, RPL18A, RPL19, RPL21, RPL22, RPL22L1, RPL23, RPL23A, RPL24, RPL26, RPL27, RPL27A, RPL28, RPL29, RPL3, RPL31, RPL32, RPL34, RPL35, RPL35A, RPL36, RPL36A, RPL36AL, RPL37, RPL37A, RPL38, RPL39, RPL39L, RPL4, RPL41, RPL5, RPL6, RPL7, RPL8, RPL9, RPLP0, RPLP1, RPLP2, RPN1, RPN2, RPP38, RPS10, RPS11, RPS12, RPS13, RPS14, RPS15, RPS15A, RPS16, RPS17, RPS18, RPS19, RPS19BP1, RPS20, RPS21, RPS25, RPS26, RPS27, RPS27A, RPS27L, RPS28, RPS29, RPS3, RPS3A, RPS4X, RPS4Y1, RPS5, RPS7, RPS8, RPS9, RPSA, RRAGA, RSBN1L, RSL1D1, RTL8A, RTL8B, RTL8C, RTRAF, RWDD4, S100A10, S100A11, S100A13, S100A16, SAMD4A, SAMM50, SAP30BP, SAR1A, SARNP, SAT1, SAT2, SBDS, SC5D, SCAND1, SCAP, SCD5, SCP2, SCP2D1, SCRG1, SDC4, SDCBP, SDF4, SDHA, SDHAF2, SDHB, SDHC, SDHD, SDSL, SEC11A, SEC13, SEC22B, SEC23A, SEC61B, SEC61G, SEC62, SELENOH, SELENOP, SELENOS, SELENOT, SERF2, SERINC5, SERP2, SERPINA5, SERPINE2, SERPINF1, SERPINH1, SESN1, SESN3, SETD9, SF3A2, SF3B2, SF3B5, SF3B6, SFT2D1, SGCE, SGK1, SH3BGRL, SH3GL3, SH3RF2, SHCBP1L, SHISA4, SHISA5, SHOC2, SHTN1, SKA2, SKIC8, SKP1, SLAIN2, SLBP, SLC25A3, SLC25A37, SLC25A39, SLC25A4, SLC25A5, SLC25A6, SLC30A3, SLC30A5, SLC35H1, SLC37A1, SLC39A13, SLC39A7, SLC3A2, SLC41A3, SLC44A2, SLC50A1, SLC52A3, SLC66A2, SLC75A1, SLC7A5, SLIRP, SMARCA1, SMARCB1, SMARCE1, SMCP, SMIM1, SMIM10, SMIM10L1, SMIM15, SMIM19, SMIM26, SMIM29, SMIM30, SMIM47, SMKR1, SMS, SMYD2, SNAPC2, SNAPIN, SNCG, SNRNP27, SNRPB, SNRPB2, SNRPD1, SNRPD2, SNRPE, SNRPF, SNRPG, SNRPN, SNX17, SNX6, SNX7, SOCS3, SOCS7, SOD1, SOD3, SORD, SPA17, SPACA1, SPACA3, SPACA4, SPACA7, SPACA9, SPACDR, SPAG7, SPAG9, SPANXB1, SPARC, SPATA12, SPATA17, SPATA18, SPATA19, SPATA22, SPATA24, SPATA3, SPATA33, SPATA4, SPATA46, SPATA6, SPATA7, SPATA9, SPATS1, SPCS2, SPEM1, SPEM2, SPG21, SPINK2, SPMIP3, SPMIP4, SPMIP5, SPMIP6, SPMIP9, SPOCK1, SPOCK2, SPTSSA, SPZ1, SQSTM1, SRA1, SRI, SRP14, SRP9, SRPK1, SRPK2, SRSF2, SRSF3, SSB, SSBP1, SSR2, SSR3, SSR4, SSX2IP, ST3GAL4, ST6GALNAC2, STAR, STARD10, STARD3, STAU1, STK35, STMN1, STMND1, STMP1, STOML2, STPG3, STRADB, STRAP, STX12, SUB1, SUCLG1, SUMO1, SUMO2, SUN1, SUPT4H1, SURF2, SUSD3, SWI5, SYCE3, SYCN, SYF2, SYNGR2, SYPL1, TAF10, TAF11, TAF7, TAGLN2, TANK, TAX1BP1, TAX1BP3, TBC1D21, TBCA, TBCB, TBL2, TCEAL1, TCEAL2, TCEAL3, TCEAL4, TCEAL5, TCEAL7, TCEAL8, TCEAL9, TCF4, TCP10L, TCP11, TEKT2, TEKT5, TEKTIP1, TENT5C, TERF2IP, TES, TEX26, TEX29, TEX30, TEX35, TEX36, TEX38, TEX44, TEX46, TFAM, TFB2M, TFDP2, TFF3, TFG, TGIF1, THAP5, THEMIS2, TIMD4, TIMM10, TIMM13, TIMM17A, TIMM17B, TIMM23, TIMM8B, TIMP1, TIMP2, TIPE1, TKT, TLE4, TLE5, TM2D3, TM4SF1, TMA7, TMCO1, TMCO2, TMCO5A, TMED10, TMED2, TMED3, TMED4, TMED9, TMEM106C, TMEM11, TMEM123, TMEM126B, TMEM134, TMEM147, TMEM14A, TMEM14B, TMEM14C, TMEM167A, TMEM179B, TMEM191B, TMEM191C, TMEM208, TMEM210, TMEM219, TMEM225B, TMEM230, TMEM242, TMEM247, TMEM258, TMEM270, TMEM31, TMEM50A, TMEM52, TMEM53, TMEM59, TMEM70, TMEM97, TMEM9B, TMF1, TMSB10, TMSB4X, TNFRSF12A, TNFRSF1A, TNP1, TNP2, TOM1L1, TOMM22, TOMM34, TOMM5, TOMM7, TP53TG5, TPD52L2, TPD52L3, TPGS1, TPGS2, TPI1, TPM3, TPM4, TPMT, TPP2, TPPP2, TPR, TRABD2A, TRAF4, TRAPPC1, TRAPPC4, TRIM13, TRIM16, TRIM36, TRIM55, TRIM69, TRIP12, TRIP6, TRIR, TRMT112, TRPC5OS, TSACC, TSC22D4, TSEN34, TSGA10, TSKS, TSLIG1, TSPAN16, TSPAN17, TSPO, TSPYL1, TSSK1B, TSSK2, TSSK3, TSSK6, TTC1, TTC29, TTC3, TTC39A, TTC8, TTLL12, TTYH1, TUBA1A, TUBA1B, TUBA1C, TUBA3C, TUBA3D, TUBA4A, TUBB, TUBG1, TUSC3, TWF1, TXN, TXN2, TXNDC12, TXNL4A, TXNL4B, U2AF2, UBA3, UBB, UBE2A, UBE2E2, UBE2E3, UBE2F, UBE2J1, UBE2L3, UBE2N, UBE2S, UBL4B, UBL5, UBL7, UBQLN3, UBTD1, UBTD2, UBXN4, UNC119, UQCC3, UQCC5, UQCR10, UQCR11, UQCRB, UQCRC2, UQCRFS1, UQCRH, UQCRQ, URM1, UROD, UROS, USB1, USP11, USP2, USP25, USP39, USP46, USP7, UTP11, UTRN, UXT, VAMP2, VAMP3, VAMP7, VAPA, VASP, VCF1, VDAC1, VIM, VKORC1, VMA22, VMP1, VPS25, VPS29, VPS53, VRK3, VSIR, VTN, VWA3B, WASHC3, WDR13, WDR18, WDR83OS, WFDC6, WIPF3, XPNPEP1, XTBD1, XYLT2, YBX1, YBX2, YBX3, YIF1B, YIPF3, YPEL1, YWHAE, YWHAQ, YWHAZ, ZBBX, ZBED1, ZBED11, ZBTB20, ZC3H11D, ZC3H14, ZCCHC17, ZDHHC3, ZDHHC4, ZFAND3, ZFAND4, ZFAND5, ZFAND6, ZFP36, ZFP36L2, ZFP91, ZMAT2, ZMYND10, ZNF106, ZNF428, ZNF451, ZNF580, ZNF593, ZNF677, ZNF91, ZNHIT1, ZNHIT2, ZNRF4, ZPBP, ZPBP2, ZYX

Column: 12920_2025_2087_MOESM5_ESM.xlsx-AZFa_Del_endotheliocyte_DEGs-Unnamed_0
Genes (1120): ABCG1, ABHD1, ABHD2, ABI3BP, ABRACL, ACAP1, ACOT13, ACP2, ACRBP, ACRV1, ACSBG2, ACTA2, ACTB, ACTL7A, ACTL7B, ACTL9, ACTRT2, ACTRT3, ADAD1, ADAM15, ADAM29, ADAMTS9, ADCY4, ADIG, ADIRF, AFAP1, AGBL5, AHNAK, AIMP1, AK3, AKAP1, AKAP12, AKAP13, AKAP14, AKAP19, AKAP3, AKAP4, AKIRIN1, ALDH1A1, ALDOA, ALKBH7, ALPL, AMD1, ANKRD12, ANKRD13A, ANKRD17, ANKRD7, APC, APH1B, APOA1, APOE, APRT, AQP5, ARAP3, ARF5, ARHGAP23, ARHGAP28, ARHGDIB, ARIH1, ARL4A, ARL5B, ARLN, ARMC12, ARPC4, ARPP19, ASRGL1, ATAD1, ATF3, ATMIN, ATN1, ATP13A3, ATP5F1B, ATP5IF1, ATP5ME, ATP5MJ, ATP5MK, ATRAID, ATXN2L, AURKAIP1, B2M, B3GNT2, BAG1, BAG3, BAG5, BANF2, BAZ1A, BCAM, BCL2L14, BEX3, BGN, BLOC1S1, BOD1L1, BOD1L2, BPIFA3, BPTF, BRD2, BRDT, BRI3, BSDC1, BSG, BTBD6, BTG2, BTN3A2, BTNL9, BZW1, C10orf120, C10orf53, C10orf62, C11orf65, C11orf71, C11orf96, C16orf82, C19orf33, C1R, C1S, C20orf141, C20orf144, C21orf91, C2CD4B, C5orf24, C8orf33, C8orf88, CA4, CABS1, CABYR, CALCRL, CALM1, CALM2, CALM3, CAMLG, CAPRIN1, CAPZA2, CAPZA3, CAPZB, CARHSP1, CAST, CATSPERZ, CAVIN2, CAVIN3, CBX4, CBX6, CBY2, CCDC110, CCDC136, CCDC169, CCDC34, CCDC54, CCDC70, CCDC80, CCDC88A, CCDC90B, CCDC91, CCIN, CCL2, CCL3, CCL4, CCN1, CCND2, CCNY, CCT2, CCT6B, CD58, CD59, CD74, CD81, CD9, CDC37, CDC42EP1, CDK5RAP3, CDKN1A, CDKN1C, CDKN3, CDV3, CENPU, CEP112, CEP170, CEP350, CEP41, CETN1, CFAP210, CFAP276, CFAP53, CFAP68, CFAP90, CFAP97D1, CFD, CFL1, CFLAR, CHCT1, CHKA, CHPT1, CHSY1, CIBAR1, CIMIP4, CIMIP6, CITED2, CLDN5, CLEC11A, CLGN, CLIC4, CLMN, CLNS1A, CLPB, CLU, CLXN, CMIP, CMTM2, CNBP, CNN3, CNOT1, CNOT4, COA8, COIL, COL18A1, COL1A2, COL6A2, COL8A1, COPE, COPRS, COPS9, CORO1B, COX17, COX5B, COX7A1, COX7B, COX7B2, COX7C, COX8A, COX8C, CPEB2, CRELD1, CREM, CRIP1, CRIP2, CRIPTO, CRISP2, CRISPLD2, CRYBG3, CSF3, CSNK1G2, CSNK2A2, CST3, CSTB, CT83, CTAG2, CTNNB1, CTNND1, CTSA, CTSL, CTSZ, CUL1, CUL3, CX3CL1, CXCL12, CXCL16, CXCL3, CXorf65, CYB5R1, CYB5R2, CYCS, CYFIP1, CYLC2, DAAM1, DBF4, DBI, DCAF6, DCN, DCUN1D1, DDIT4, DDX18, DDX20, DDX25, DDX3Y, DDX4, DEFB119, DEPP1, DESI1, DKKL1, DLC1, DLK1, DLL4, DNAJA1, DNAJA4, DNAJB8, DNAJC15, DNAJC18, DNAJC3, DNAJC4, DNAJC5B, DNALI1, DNM2, DPCD, DPEP1, DSP, DUSP1, DUSP15, DUSP6, DXO, DYNC1LI2, DYNLL2, DYNLRB2, DZIP1, EBF1, ECRG4, EEF1B2, EEF1G, EEF2, EFCAB11, EFCAB6, EFEMP2, EFHD2, EFNB1, EGFL7, EGR1, EGR2, EHD1, EIF3L, EIF4A1, EIF4G3, EIF5, ELK3, ELP5, EMC6, EMP3, ENG, ENPP2, EPB41L3, EPHX1, ERAP2, ERH, ERICH2, ERICH3, ERLN, ESAM, EXOC3L1, FAM120B, FAM13C, FAM209A, FAM209B, FAM229A, FAM229B, FAM43A, FAM76B, FAM81B, FAM8A1, FANCD2OS, FANK1, FBL, FBLIM1, FBLN5, FBXW5, FEM1B, FHL5, FKBP1A, FKBP5, FLNB, FN1, FNDC11, FNIP2, FOS, FOSB, FOXC1, FRY, FTMT, FUZ, FXR1, FXYD5, GABARAP, GADD45A, GAPDHS, GARIN1B, GARIN3, GARIN4, GARIN5A, GAS6, GATA6, GGN, GID4, GIT1, GJA1, GJA5, GK2, GKAP1, GLIPR1L2, GLUL, GMPS, GNA11, GNAI2, GNAQ, GNAS, GNB1, GNG11, GNG2, GPI, GPM6A, GPX1, GPX4, GRAMD1A, GRHPR, GRK4, GRN, GSDMD, GSG1, GSN, GSTM3, GTF2A2, GTSF1, GTSF1L, GYPC, H1-7, H2AC1, H2AJ, HAGH, HBB, HDGFL1, HDLBP, HEG1, HELZ2, HEMGN, HERC2, HERPUD1, HES1, HES4, HEY1, HHEX, HIF3A, HIGD1A, HIP1, HIPK3, HLA-A, HLA-B, HLA-C, HLA-DPA1, HLA-DRB1, HLA-DRB5, HLA-E, HLA-F, HLX, HMGB4, HMGN5, HNRNPA0, HNRNPA1, HNRNPH2, HOOK1, HPRT1, HSD17B11, HSP90AA1, HSPA1A, HSPA1B, HSPA1L, HSPA4L, HSPB1, HSPE1, HSPG2, ICAM1, ICAM2, ID1, ID2, ID3, IER2, IER3, IER3IP1, IER5, IFI27, IFI27L2, IFI44L, IFI6, IFITM1, IFITM3, IFNGR1, IFT22, IFT57, IGFBP2, IGFBP3, IGFBP6, IGFBP7, IL32, IL6, IMPDH2, INSL3, INSR, IPO5, IQCF1, IQCF2, IQCF3, IQCF5, IQGAP1, IQGAP2, IRF2BP2, IRGC, ISCA1, ISG15, ISG20L2, ITFG1, ITGA6, ITPKB, ITPRID2, IZUMO4, JPT1, JUNB, JUND, KAZALD1, KDM2A, KDM5B, KHDRBS3, KHSRP, KIF2B, KIF2C, KLF2, KLF6, KLF9, KMT2A, KPNB1, KRTCAP2, LAMA5, LAMC3, LAPTM4A, LAPTM5, LCA5L, LCN6, LDHC, LELP1, LEMD1, LGALS1, LGALS3BP, LGALS8, LHX6, LIAT1, LIMS1, LKAAEAR1, LMO2, LPAR6, LPGAT1, LPIN1, LRP5, LRRC27, LRRC71, LRRFIP1, LRTM3, LRTOMT, LRWD1, LSG1, LSM14B, LSM5, LTBP1, LTBP4, LURAP1, LY6E, LYAR, LYLDT1, LYPD4, LYZL1, LYZL2, MAEL, MAGEH1, MAOA, MAP2K2, MAP3K11, MAP3K3, MAPRE3, MARCKS, MATR3, MBD2, MED13L, MED4, MEF2C, MEIS2, METRNL, MEX3C, MEX3D, MFAP3L, MFF, MGP, MGST2, MICOS10, MIDN, MIF, MISFA, MITD1, MKRN2, MLF1, MLLT6, MMP2, MMP28, MNS1, MORF4L1, MORN2, MORN3, MORN5, MPC1, MPC2, MRGBP, MRPL23, MRPL33, MRPL51, MRPS15, MRTFB, MS4A14, MS4A5, MS4A6E, MSL1, MT-ATP6, MT-ATP8, MT-CO2, MT-CO3, MT-CYB, MT-ND1, MT-ND3, MT-ND4, MT-ND4L, MT-ND5, MT1E, MT1X, MT2A, MTPN, MYC, MYH9, MYL9, MYO5C, MYO9A, MZT2B, N4BP2L2, NACA, NAMPT, NAP1L4, NAPA, NASP, NDRG3, NDUFA13, NDUFA7, NDUFAF3, NDUFB1, NDUFB4, NDUFB9, NDUFS4, NDUFS5, NECAB1, NECTIN2, NET1, NFIL3, NFKBIA, NFKBIB, NFKBIZ, NGLY1, NHERF2, NHSL2, NINJ1, NKAPL, NME5, NNMT, NOP10, NOP53, NOTCH4, NPTN, NR2F2, NR4A1, NRIP3, NRP2, NSA2, NSUN6, NUAK1, NUCB2, NUDT3, NUPR2, OAT, OAZ1, OAZ3, ODC1, ODF1, ODF2, OPTN, OSER1, OSR2, OST4, OSTC, OTUB2, OTULINL, PABPC1, PABPN1, PAFAH1B1, PAQR7, PBK, PCM1, PCOLCE, PCP2, PCSK5, PCYT2, PDCD5, PDCD6, PDCL2, PDHA2, PDIA3, PDXK, PENK, PET100, PFDN1, PFKP, PFN1, PFN2, PFN3, PGAM1, PGAM2, PGBDF, PGK2, PGM5, PGP, PHF20, PHF7, PHLDA1, PHYHIPL, PIK3R3, PIM1, PINK1, PITPNA, PKP4, PLAAT1, PLAAT5, PLAC9, PLAT, PLCZ1, PLD3, PLEKHO1, PLOD1, PLPP1, PMEPA1, PNP, POLD4, POLK, POLR2A, POLR2F, POLR2I, POLR2L, POSTN, PPA1, PPDPF, PPFIA1, PPM1G, PPP1CA, PPP1R14A, PPP1R15B, PPP1R7, PPP2R1A, PPP2R1B, PPP2R5A, PPP3R2, PPP4R1, PRDX3, PRELID1, PRH1, PRKACA, PRKAR2A, PRM1, PRM2, PRMT1, PRMT2, PROCA1, PRPS2, PRR30, PRRC2C, PRSS37, PRSS58, PSAP, PSMA1, PSMA2, PSMA3, PSMB10, PSMD8, PSMD9, PSME1, PSME2, PSMF1, PSMG1, PTGDS, PTGIS, PTGS2, PTN, PTP4A1, PTPRS, PTTG1, PYURF, QKI, RAB11FIP5, RAB18, RAB21, RABIF, RAC1, RACK1, RAMP2, RANGAP1, RAP1A, RAP1B, RARRES2, RASGRP3, RASSF8, RBBP6, RBBP7, RBM25, RDX, REEP6, RERE, RETREG1, RETREG2, REXO2, RGCC, RGS22, RHOB, RHOC, RIOK3, RNASE1, RND2, RNF114, RNF138, RNF139, RNF141, RNF151, RNF187, RNF32, RNF38, ROMO1, ROPN1, ROPN1B, ROPN1L, RPL10L, RPL12, RPL13A, RPL17, RPL18A, RPL21, RPL23, RPL23A, RPL27, RPL27A, RPL30, RPL31, RPL35, RPL36, RPL36A, RPL38, RPL39, RPL39L, RPL4, RPL41, RPL6, RPL7, RPL7A, RPLP0, RPLP2, RPS10, RPS15, RPS15A, RPS17, RPS19, RPS25, RPS26, RPS27, RPS27L, RPS28, RPS29, RPS6, RPS6KA2, RPS6KA3, RUNX1T1, RYBP, S100A16, S100A6, SAMD4A, SAR1A, SARAF, SASH1, SAT1, SAV1, SAYSD1, SCAND1, SCCPDH, SCGB3A1, SCP2D1, SDCBP, SEC14L1, SEC22C, SEC61G, SEC62, SELE, SELENOP, SELENOS, SEMA6A, SERPINE2, SERPINF1, SESN3, SETD3, SGK1, SH3GL3, SH3GLB1, SH3RF2, SHCBP1L, SHISA4, SIGIRR, SKIC8, SKP1, SLC12A2, SLC25A25, SLC25A37, SLC25A6, SLC40A1, SLC66A2, SLC6A6, SMCP, SMIM30, SMIM47, SMKR1, SMS, SMTN, SNAI2, SNRPG, SOCS2, SOCS7, SOD2, SORBS2, SORBS3, SOX30, SOX7, SPA17, SPACA1, SPACA3, SPACA4, SPACA7, SPACA9, SPACDR, SPAG17, SPATA12, SPATA17, SPATA18, SPATA19, SPATA20, SPATA22, SPATA24, SPATA3, SPATA33, SPATA4, SPATA46, SPATA6, SPATA7, SPATS1, SPEM1, SPEM2, SPESP1, SPIN1, SPINK2, SPIRE1, SPMIP3, SPMIP4, SPMIP5, SPMIP6, SPMIP9, SPNS2, SRGN, SRP14, SRP9, SRPK2, SRRM2, SRSF2, SSUH2, SSX2IP, ST6GALNAC1, ST6GALNAC2, STARD10, STAT5B, STT3B, STX16, STX2, SULF1, SUPT5H, SYNE1, SYNJ2BP, TAF10, TAF9, TAMALIN, TAP2, TAX1BP1, TBC1D15, TBL2, TBPL1, TBX3, TCAF1, TCEAL3, TCEAL4, TCEAL9, TCF7L1, TCIM, TCP10L, TCP11, TEKT5, TEKTIP1, TENT5C, TES, TEX26, TEX264, TEX35, TEX38, TEX44, TFAM, TFDP2, TGFB1I1, TGFBR3, THBD, TIE1, TIMD4, TIMP2, TIPARP, TLNRD1, TMA7, TMCO1, TMCO2, TMCO5A, TMED2, TMEM120A, TMEM179B, TMEM210, TMEM230, TMEM247, TMEM258, TMEM270, TMEM273, TMEM31, TMEM9B, TMSB10, TMSB4X, TMX1, TMX4, TNFAIP2, TNFAIP3, TNFRSF1A, TNFRSF25, TNP1, TNP2, TOMM20, TPD52L3, TPGS1, TPGS2, TPM4, TPP2, TPPP2, TPT1, TRIM25, TRIM28, TRIM33, TRIM36, TRIM38, TSACC, TSC22D1, TSGA10, TSHZ2, TSKS, TSPAN16, TSPYL1, TSPYL2, TSSK1B, TSSK2, TSSK3, TSSK6, TTC29, TTC39A, TTC7A, TUBA1A, TUBA3C, TUBA3D, TUBB, TUBB4B, TUBG1, TUG1, TWF1, TXNDC2, TXNIP, TXNL4A, UBE2N, UBE2S, UBL3, UBL4B, UBL5, UBQLN3, UBTD2, UGP2, UQCR11, UQCRQ, USHBP1, USP2, USP7, VAPA, VCF1, VGLL4, VMA22, VRK3, VWA3B, VWF, WAC, WASHC2C, WASHC3, WSB1, WT1, XRRA1, YBX1, YBX2, YBX3, YME1L1, YPEL1, YWHAZ, ZC3H11D, ZC3H14, ZFAND4, ZFHX3, ZFP36, ZFP36L1, ZFP91, ZMYND10, ZNF266, ZNF302, ZNF664, ZNF829, ZNRF4, ZPBP, ZPBP2
